Paper: PMC5896901
Gene lists read by software from the paper's tables and supplementary files (Rummagene). Names were converted to human gene symbols, whatever the organism studied; row order is not kept.

Column: pone.0194803.s001.docx-0-Gene_symbol
Caption: significance and log2FC > 1.0, resulting in 88 differentially expressed genes (Table A in **S1 File**)  Supplementary tables.(DOCX)  Click here for additional data file
Genes (86): AADAC, ABRACL, ATP6V0D2, AVIL, C1orf87, C3orf38, CCL13, CCL18, CCL2, CCL20, CCL24, CCL4, CD8A, CES1, CHST8, CLC, CTSE, CXCL10, CXCL2, CXCL3, CXCL5, CXCL8, CYP1B1, DCSTAMP, DEFB1, DNAJC1, DNASE2B, DUSP2, EVI2B, FABP4, FAM124B, FAM170A, FAM228A, G0S2, GARIN5A, GJA4, GPC2, H2AC14, H3C3, H3C8, H4C2, HBA1, HBA2, HBB, HOXC9, IER3, IFI27, IGFBP5, IL1RN, IL20RB, IQCF5, IRF2BP1, KIZ, LNX1, LPL, LSMEM2, LYSMD1, MARVELD2, MED19, MRGPRX2, NDUFAB1, NFKBIA, NNMT, NUPR1, OAF, PCYT1A, PI3, PIAS4, PPBP, RBPJL, RPF2, S100P, SCGB3A1, SEMA6B, SLC38A3, SPP1, SUOX, TBX5, TFEB, TMEM59L, TPCN1, UCHL1, UPB1, VCL, WDR70, ZCWPW2
